Paper: PMC8392745
Gene lists read by software from the paper's tables and supplementary files (Rummagene). Names were converted to human gene symbols, whatever the organism studied; row order is not kept.

Column: cancers-13-04042.nxml--Target
Genes (7): TNFRSF4, ICOS, NCR3, CD8A, CTLA4, CD274, CD4
